Paper: PMC11798665
Gene lists read by software from the paper's tables and supplementary files (Rummagene). Names were converted to human gene symbols, whatever the organism studied; row order is not kept.

Column: CTM2-15-e70225-s007.xlsx-Table_S3-Supplementary_Table_3_List_of_Multi-Epigenetically_Regulated_Genes_MERGEs
Genes (597): ABCA8, ABCG1, ABCG2, ABHD12B, ABHD13, ABLIM1, ACTN1, ACTN4, ACTR8, ADD2, ADGRE2, ADGRE5, ADGRL2, ADI1, ADIPOR1, ADTRP, AGO1, AGO4, AGR3, AGRN, AIG1, AKAP1, AKAP5, AKNA, ALDH1A2, ALDH1L2, ALG1, ALG5, ALKBH8, AMOTL2, AMPD3, AMPH, ANK1, ANK2, ANKAR, ANO10, ANO7, AOAH, AP2A1, APOBEC3B, ARHGAP18, ARHGAP25, ARHGAP33, ARHGEF10, ARHGEF28, ARHGEF3, ARHGEF7, ARMH4, ARRDC2, ARSG, ASAH2B, ATF7IP, ATG9A, ATP6V0A2, ATXN7, AZIN1, B4GALT1, BAIAP3, BAK1, BAMBI, BANP, BCL9L, BCR, BEND4, BRF1, BSCL2, BTBD19, BTN3A2, C11orf65, C12orf75, C18orf54, C20orf203, C5orf22, C8orf76, CABLES1, CACNA1C, CACNA1H, CACYBP, CADPS2, CALCR, CAMK2A, CARS1, CASP3, CATSPERG, CAV2, CBFA2T2, CBFA2T3, CBS, CCNG1, CCR6, CD200, CD300LD, CD6, CD9, CDC42SE2, CDCA7, CDH20, CDH23, CDK11B, CDKL2, CENPW, CEP68, CEP70, CEP85L, CFAP61, CHCHD3, CHI3L2, CHIT1, CHLSN, CHRNB1, CHSY1, CIAO3, CKS2, CLEC12A, CLMB, CMIP, CMPK2, CMTM2, CNST, COL2A1, COL6A2, COPS7B, COQ8A, CORO6, COX16, CPD, CPEB1, CPSF6, CROCC, CRYBG1, CSF1, CSF3R, CTDSP1, CTDSP2, CYLD, CYTH3, DAB2, DACT3, DBN1, DCLK2, DDX47, DDX52, DENND4C, DGKD, DGKH, DICER1, DLGAP1, DLGAP4, DNAH2, DNAJA4, DOCK8, DOCK9, DORIP1, DPH5, DPP10, DPP3, DPYSL3, DSC3, DTX4, DUSP1, ECE1, ECI1, EDIL3, EFHB, EGLN3, ELAPOR1, ELK3, ELMO1, ELOVL7, EMILIN1, ENTREP3, EPB41L2, EPB41L3, EPB41L5, EPHX2, EPS15L1, EPS8L3, ERCC1, ERI3, ERLIN1, ESRRG, ESYT2, ETV1, ETV7, EXOSC3, EYA2, FADS2, FAM13C, FAM20C, FAM86B1, FAP, FASTK, FBLN2, FBN1, FBRSL1, FBXL12, FBXO30, FBXO43, FCGR3B, FCHSD1, FDFT1, FECH, FGD2, FHL2, FKBP5, FLI1, FLVCR2, FN3K, FNBP4, FOXI3, FOXN2, FOXO1, FRMD6, FSTL1, FTH1, FYB1, GAB2, GABRA1, GALNT9, GARRE1, GAS7, GCFC2, GCNT2, GCSAM, GHR, GJA4, GNG7, GPAT3, GPC1, GPC6, GPR26, GPR27, GPR68, GPX6, GRK6, GRTP1, GSN, H2BC11, HCAR1, HDAC7, HERC1, HGS, HK3, HLA-DQA1, HLA-DRB5, HNF1B, HNF4G, HNRNPD, HOXD8, HPCAL1, HRH1, HRH2, HROB, HS6ST1, HSPG2, IFI44, IGDCC3, IKZF1, IL15, IL6ST, IL7, INTS1, ITGA6, JMJD1C, JUP, KANK2, KANK3, KCNAB1, KCNE4, KCNK4, KCNMB4, KCNN1, KCTD1, KDM4C, KHDRBS1, KIAA1217, KLF6, KLHL23, KLHL25, KLHL26, KPNB1, KSR1, L3MBTL4, LARS2, LBR, LCA5, LCP1, LDHB, LDLR, LEKR1, LHFPL2, LHFPL4, LILRA5, LIMA1, LIMCH1, LIPA, LMOD3, LPIN1, LPL, LPO, LRP3, LRRC28, LRRC32, LSM14B, LSP1, LYNX1, LZTFL1, MAFA, MAP1B, MAP2, MAPKAP1, MAPRE2, MARCHF10, MARCKS, MAST1, MC1R, MCAM, MED12L, MED15, MEIS1, METTL24, MIB1, MITF, MLLT1, MOB4, MOGAT1, MOGAT2, MRC2, MRPL11, MRPS24, MSANTD4, MSI1, MT1X, MTF1, MTHFD2L, MTMR10, MYO10, MYO18A, MYO5A, N4BP1, NAPB, NASP, NAV1, NAV2, NBPF1, NBPF20, NDEL1, NEDD1, NEXN, NFIB, NIBAN3, NKPD1, NKX2-2, NKX6-2, NNMT, NOP14, NOPCHAP1, NPL, NPR3, NR2F2, NRDC, NRG2, NTHL1, NUDCD1, NUP205, ODF1, ONECUT3, ORAI2, OSBP, OSBP2, OSM, OTUD7A, OXSR1, PACSIN2, PAK4, PAN2, PARD3, PAX6, PBX1, PCBP1, PCBP3, PCCA, PCDH1, PCDHA1, PCDHB1, PCGF5, PCSK9, PDIA2, PDK4, PEAR1, PHC2, PHLDB1, PHLDB2, PHOSPHO1, PIP5K1A, PITPNM1, PLA2G15, PLEC, PLEKHG3, PLSCR4, PLXND1, PNPLA1, PNPO, PNPT1, POLG, POLQ, POLR2E, POMGNT1, POU2F2, PPFIA3, PPIAL4F, PPIE, PPIL1, PPM1G, PPP2R3A, PRIM2, PRKAR1B, PRKCI, PRKCZ, PROM1, PRSS21, PRTFDC1, PSD3, PTCH1, PTP4A1, PTPRM, PTPRR, PXN, QTGAL, RAB15, RAB8B, RABGAP1L, RAC2, RAD17, RAD23B, RAD50, RALBP1, RALGDS, RAPGEF4, RBBP4, RCBTB2, RCN1, RCOR1, RDH14, RGS20, RGS9, RHBDF2, RHEB, RMND5A, RNF144B, RNF44, RPS24, RPS6KA2, RPTOR, RRP9, RSPH14, RUNX1, RUNX2, SBNO1, SCGB1C1, SCOC, SELENOS, SEPTIN9, SERPINB9, SERPINE1, SFT2D3, SGK3, SGMS1, SH3BP2, SH3BP5, SHLD2, SIGLEC7, SIRPB1, SKI, SLC12A6, SLC16A5, SLC16A6, SLC17A7, SLC39A10, SLC39A11, SLC45A1, SLC4A8, SLFN11, SMAD2, SMAP1, SMAP2, SMARCD2, SMG6, SMIM22, SMIM8, SNPH, SNRNP25, SORBS3, SORL1, SOSTDC1, SPIDR, SPMAP1, SPNS3, SPON2, SPTY2D1, SRCIN1, SRRM1, SSH1, SSH2, STAC3, STARD13, STMN1, SUCLA2, SULT1A1, SUSD6, SYF2, SYK, SYNJ2, TAF4B, TAFA1, TAGAP, TANK, TBCD, TCAIM, TEX14, TEX30, TFR2, TG, TGFA, TGM2, THTPA, TIAM2, TINF2, TJP2, TM7SF2, TMEM253, TMEM40, TMEM41B, TMEM65, TMEM71, TMEM79, TMEM97, TMX2, TNFRSF8, TNIK, TNIP1, TNK2, TNNI2, TNRC6B, TNS1, TOMM70, TOR1A, TOX2, TPT1, TRABD2B, TRAK1, TRDMT1, TRHDE, TRIP4, TRIQK, TRNAU1AP, TTC39A, TTC7A, TXNL1, UBAP2L, UBE4B, UBFD1, UHRF2, UPP1, USF1, UVRAG, VKORC1L1, VMP1, VWA5B2, VWA8, WDR81, WDR91, WDSUB1, WNT2, XXYLT1, YWHAG, ZAR1, ZBTB2, ZC3H13, ZFP69B, ZMIZ1, ZMYM5, ZMYND8, ZNF12, ZNF23, ZNF254, ZNF395, ZNF48, ZNF555, ZNF581, ZNF585B, ZNF600, ZNF649, ZNF696, ZNF775, ZNF814, ZNF875
